Paper: PMC4123014
Gene lists read by software from the paper's tables and supplementary files (Rummagene). Names were converted to human gene symbols, whatever the organism studied; row order is not kept.

Column: fgene-05-00222.nxml--GENE
Caption: Results from association testing of previously identified lipid loci (Kathiresan et al., **2**)  Associations of SNPs at known lipid-associated loci with lipid traitsPCSK9GALNT2APOBGCKRABCG8MLXIPLXKR6LPLTRIB1ABCA1FADS1HNF1ALIPCCETPLIPGANGLDLRNCANPLTP
Genes (19): ABCA1, ABCG8, ANG, APOB, CETP, FADS1, GALNT2, GCKR, HNF1A, LDLR, LIPC, LIPG, LPL, MLXIPL, NCAN, PCSK9, PLTP, TRIB1, XKR6
